Paper: PMC12312011
Gene lists read by software from the paper's tables and supplementary files (Rummagene). Names were converted to human gene symbols, whatever the organism studied; row order is not kept.

Column: DataSheet2.docx-0-Target
Genes (14): ABCB5, ABCC11, ABCC12, ABCG8, SLC10A2, SLC22A2, SLC22A6, SLC22A7, SLC22A8, SLC22A9, SLCO1A2, SLCO2B1, TRPM5, TUBB4A

Column: DataSheet1.xlsx-ST1-Unnamed_1
Genes (89): ABCA1, ABCA12, ABCA13, ABCA2, ABCA3, ABCA4, ABCA5, ABCA9, ABCB1, ABCB4, ABCB5, ABCC1, ABCC10, ABCC11, ABCC12, ABCC2, ABCC3, ABCC4, ABCC5, ABCD1, ABCD4, ABCF1, ABCG2, ABCG8, ACTB, B2M, CDH5, CFTR, CIMAP3, CLDN5, CYP2A13, CYP2F1, CYP3A5, CYP4B1, DNAAF11, DNAH5, EPCAM, FOXI1, FOXJ1, FOXQ1, GAPDH, HPRT1, KRT14, KRT15, KRT19, KRT4, KRT5, KRT6C, KRT7, MKI67, MUC5AC, NGF, PECAM1, POU2F3, PSMD5, RPLP0, SCGB1A1, SLC10A2, SLC16A2, SLC19A1, SLC22A1, SLC22A2, SLC22A3, SLC22A4, SLC22A5, SLC22A6, SLC22A7, SLC22A8, SLC22A9, SLC31A1, SLC3A1, SLC3A2, SLC7A5, SLC7A6, SLC7A7, SLC7A8, SLC7A9, SLCO1A2, SLCO1B1, SLCO1B3, SLCO2A1, SLCO2B1, SLCO3A1, SLCO4A1, SPDEF, SPEF2, TP63, TRPM5, TUBB4A

Column: DataSheet1.xlsx-ST2-Unnamed_1
Genes (51): ABCA1, ABCA12, ABCA13, ABCA3, ABCA5, ABCA9, ABCB1, ABCB4, ABCC1, ABCC2, ABCD4, ABCF1, CDH5, CFTR, CIMAP3, CLDN5, CYP2A13, CYP2F1, CYP3A5, CYP4B1, DNAH5, FOXI1, FOXJ1, FOXQ1, KRT14, KRT15, KRT19, KRT5, KRT6C, KRT7, MKI67, NGF, PECAM1, POU2F3, PSMD5, SLC16A2, SLC19A1, SLC22A3, SLC3A1, SLC3A2, SLC7A5, SLC7A6, SLC7A7, SLC7A8, SLC7A9, SLCO1B1, SLCO3A1, SLCO4A1, SPDEF, SPEF2, TP63

Column: DataSheet1.xlsx-ST3-Unnamed_1
Genes (50): ABCA1, ABCA12, ABCA13, ABCA3, ABCA5, ABCA9, ABCB4, ABCC1, ABCC2, ABCD4, ABCF1, CDH5, CFTR, CIMAP3, CLDN5, CYP2A13, CYP2F1, CYP3A5, CYP4B1, DNAH5, FOXI1, FOXJ1, FOXQ1, KRT14, KRT15, KRT19, KRT5, KRT6C, KRT7, MKI67, NGF, PECAM1, POU2F3, PSMD5, SLC16A2, SLC19A1, SLC22A3, SLC3A1, SLC3A2, SLC7A5, SLC7A6, SLC7A7, SLC7A8, SLC7A9, SLCO1B1, SLCO3A1, SLCO4A1, SPDEF, SPEF2, TP63

Column: DataSheet1.xlsx-ST4-Unnamed_1
Genes (10): ABCB1, ABCC1, ABCC2, ABCC3, ABCC4, ABCC5, ABCG2, SLC22A1, SLC22A3, SLC22A4
